Paper: PMC5282433
Gene lists read by software from the paper's tables and supplementary files (Rummagene). Names were converted to human gene symbols, whatever the organism studied; row order is not kept.

Column: ACP2017-9404057.nxml--Symbol
Caption: or small molecules [182]. Putative paracrine factors released by stem-like cells were listed in **Table 2**  Putative paracrine factors released by stem-like cellsABI3BPADIPOQAGPT 1AGPT 2AgRPANGBMP2BMP4CCL23CSF1CXCL13FBN1FGF1FGF2FGF6FGF7HASFHGFIGF1IL1IL2IL5IL6IL8IL10IL12BIL16INHBAITGβ1miR-132miR-146amiR-210MMP2MMP3MMP9MMP27NGFNRGNTNG1ORM2PDGFPGE2POSTNRETNSDFSFRP1SFRP2TGFβTIMPTNFVEGFVWF
Genes (40): IL12B FBN1 TNF CSF1 FGF7 IGF1 TIMP1 ORM2 VEGFA IL10 POSTN IL2 CXCL13 IL5 MMP3 BMP4 FGF1 INHBA IL6 RETN MMP2 FGF6 HGF IL1A IL16 NGF SFRP1 ADIPOQ CCL23 VWF MMP27 ANG FGF2 DIPK2A MMP9 NTNG1 ABI3BP BMP2 SFRP2 CXCL8
